Source: Rummagene, which extracts columns of genes from supplementary tables. Genes are given as human symbols even where the study used another organism, and not in the table's order.

Genes (10): RUNX3, NEUROG1, MLH1, NDRG4, ALX4, TFPI2, FOXN2, GATA4, SFRP2, NGFR
Column: ijms-16-02472.pdf-0-Biomarkers

Paper: PMC4346847
